Paper: PMC10599718
Gene lists read by software from the paper's tables and supplementary files (Rummagene). Names were converted to human gene symbols, whatever the organism studied; row order is not kept.

Column: aging-15-205074-s001.xlsx-Sheet1-Supplementary_Table_1_The_list_of_the_182_IEGs
Caption: of GBP1. The IEGs were obtained from a previous study [18] and presented in **Supplementary Table 1**
Genes (178): ACAD9, ACTB, ADAR, AGO2, AHSA1, ANAPC15, ARF6, ATG10, ATG101, ATG12, ATG14, ATG3, ATG5, ATG7, ATG9A, ATP13A1, ATXN7L3, B2M, BCL2L1, BECN1, BOLA3, BRAT1, BRPF1, CAD, CALR, CEP55, CFLAR, CHIC2, CHMP5, COX6C, CREBBP, CUL3, DCP1A, DET1, DICER1, DNAJC13, DNTTIP1, DOT1L, DPH5, EIF3H, EMC2, EMC3, EMC4, EMC6, EMC8, ERAP1, ERP44, F8A1, FADD, FAS, FITM2, FNTB, GALE, GLS, GPAA1, HCFC2, HDAC1, HDGFL2, HEMK2, HEXIM1, HIRA, HSPA13, IFNAR1, IFNAR2, IFNGR1, IFNGR2, IKBKB, IKBKG, INO80, IPPK, IRF1, IRF9, IST1, JAGN1, JAK1, JAK2, JMJD6, KAT6A, KLF16, KMT2A, LIPT2, MAP3K7, MAPK1, MED16, MED23, MED24, MEN1, MGAT1, MOGS, MTA2, NCBP1, NDUFA13, NDUFAF6, NPLOC4, NUP188, NXT1, OTUD5, OTULIN, PCBP2, PCED1B, PDCD6IP, PDIA3, PDSS2, PI4KB, PIGK, PIGQ, PIGS, PIGT, PIGU, PKN2, PPP1CA, PPP1R8, PPP2R2A, PPP2R3C, PRKCSH, PSMB8, PSMB9, PSMG1, PTAR1, PTPN2, RB1CC1, RBCK1, RBM15, RCE1, RGP1, RIC1, RNF31, S100PBP, SARNP, SCAF4, SETD1A, SETDB1, SLC25A32, SMG7, SOCS1, SPCS1, SRRT, SRSF7, STAT1, STAT2, STOML2, SUSD6, TAB1, TAB2, TAP1, TAP2, TAPBP, TBK1, TFRC, TGFBR2, TMEM127, TMEM208, TNFAIP3, TNFRSF1A, TNFRSF1B, TRADD, TRAF2, TRPM7, UBE2G2, UBE2N, UBR5, UFC1, UFL1, USP7, UXS1, VDAC2, VPS13A, VPS16, VPS29, VPS35, VPS4B, WDR7, WDR83, WIPI2, WWP2, YAP1, ZC3H3, ZCCHC14
